Paper: PMC8270845 (part 5 of 7)
Gene lists read by software from the paper's tables and supplementary files (Rummagene). Names were converted to human gene symbols, whatever the organism studied; row order is not kept.

Column: 401_2021_2322_MOESM3_ESM.xlsx-Tab_5-Tab_5_Primary_microglia_marker_genes
Caption: Supplementary file3 (XLSX 1109 KB)
Genes (813): HIF1A, USP54, PTMA, TSPAN14, PIAS1, TMEM63A, LY86, NAPEPLD, AKAP6, PTPRJ, SAMSN1, LPP, ANO4, MAP3K2, COP1, LIMCH1, LRP1B, PTBP2, EEF1A1, AKAP10, SNX6, GAB1, FRMD5, ACTR2, GPRC5B, ST6GALNAC3, MBP, TMEM156, TBC1D1, NDRG1, AK5, PHYHIPL, RASGRF1, ANKS1B, PLEKHH1, PEBP1, NIBAN1, DLGAP1, B4GALT1, JAZF1, PPP1R16B, ITPR2, CD53, RPLP1, SDK1, ARHGAP26, HHIP, RAPGEF5, VOPP1, OXR1, DISC1, DHRS3, PDE1C, NEO1, PTK2, RPS24, NACA, TRIM2, PICALM, ALCAM, STAG1, UBE4B, LANCL1, PTGDS, DUSP1, GALNT13, TCF4, ITGAX, C10orf90, GRN, GPHN, QDPR, SLC1A3, CDK18, ENAH, CTNND2, SCD5, DOCK10, ANLN, MXI1, DENND3, PACS1, CPEB3, DAAM2, SGMS1, NOVA1, ARL15, PMP22, TGFBR2, LMTK1, OSBPL1A, NFASC, RPS16, LIMS1, AOAH, NCKAP5, ARHGAP21, FAXDC2, ERBB4, DIP2C, SELENOP, KIRREL3, ST18, PXK, SGIP1, AXL, GLTP, JAM3, MAP7, KCNQ1, NALCN, PRKCH, APOD, GRM3, COL4A5, ZNRF2, C1QB, DPYSL2, RPS19, TSC22D4, TPPP, ADGRB3, MBNL1, P2RY12, RAB30, NEBL, CNTN1, CDH20, SOX8, NCOA2, CACNA1A, MAPT, RTN4, CTSC, ATP8B4, TAB2, DLG2, GPM6A, OLR1, RPL8, CTTNBP2NL, FEZ1, BTBD3, PRR5L, NRXN3, PPP1R12B, CTSB, SLC6A1, SLCO1A2, BCAS1, ADAM10, SFMBT2, POGZ, CALM1, SMOC1, PCSK6, FAM149A, EML4, CADM2, SLC25A37, CNTNAP4, RAP1A, SRGAP1, GNAI1, SAT1, GPC5, BHLHE41, MBNL2, GRIA2, PDE4DIP, TANC2, TTYH2, BLNK, RPLP2, RPL10, DYNLL1, SHTN1, STMN4, TBC1D14, ITGA2, RNASET2, IKZF1, SRGN, PRNP, HSPA1A, RPL13, FGD2, FRMD4B, TNFRSF1B, C3, PHLPP1, ZFP36L1, NUMB, TRERF1, SPOCK1, ANK3, SLC25A13, ADD3, TTC7A, RPL18, MAL, ST6GAL1, NPAS3, NFIB, ADGRG1, SEMA3B, FAM171A1, LYN, PARP8, NCAM1, PRUNE2, ST3GAL6, RBM47, PCNX2, VCAN, LRRFIP1, DOCK8, DPYD, PTPRC, PLD5, TULP4, LAPTM5, CARNS1, FMN1, ADARB2, PDE4D, RPS11, RPS25, PIP4K2A, AGAP1, RPL14, TSPAN5, RNF144A, TMTC2, RPL27A, RALGDS, LRRTM4, RPL15, PLLP, PAG1, PTN, DIAPH2, PKP4, ZNF536, PPM1H, SIPA1L2, DLG1, HS3ST5, SERINC5, MED13L, GOLGA7, ATG7, TMEFF2, SOCS6, MYRF, TMTC4, NTRK2, CYRIB, STMN1, CMIP, TUBB4A, PPT1, MAN2A1, EPHB1, PKN2, CTNNA3, TNIK, SPIDR, MKNK1, QKI, KCNQ3, ATM, CAMK1D, MAML2, CRYAB, CCND3, LRRC7, NUDT3, FKBP5, PLPPR1, FYN, ADAP2, DMD, ATP8A1, SRGAP2, ADAMTS4, PAQR8, NRIP1, LHFPL3, NLGN1, CADM4, CHST11, MYCBP2, SLC8A1, CX3CR1, PPP1R14A, ENOX1, SORL1, C1QA, VAMP2, RTN3, DTNA, GJB1, NFATC2, MYO6, SCARB2, YWHAQ, SLAIN1, PTAFR, ARHGAP25, PELI1, PTEN, DST, NTM, AP1B1, RYBP, ADGRV1, AGPAT4, RPL36A, RAB1A, TYROBP, TRPM3, C6orf62, RPS12, TMEM144, PLCL1, WSB1, GRIA4, PSMA1, DNER, IGSF11, SGCD, ANKRD44, DPP6, SRCIN1, SYT17, FCGR3A, RORA, RPS28, MEF2C, OLIG1, ZDHHC9, RAB40B, RYR3, ATP10B, RPL38, PTPRK, SLC22A15, MOG, MGAT4A, RPL4, TRIM9, KAT2B, ZNF638, POLR2F, PPFIA2, VWA1, MAPK10, TMEM59, HECW2, RPS8, PLEKHA7, RPL18A, SLCO3A1, SCIN, NCKAP1L, ATP1B1, APBB1IP, RNF149, MTHFD1L, ZHX3, TOM1L2, ADAM28, SWAP70, CPED1, GRB2, RPS18, WWOX, HHATL, ZNF710, MAGI2, KANK1, AMER2, PHACTR3, KCNH8, ABR, RPL17, PTPRS, NALF1, RPL37, MOB3B, RPL3, NFIA, FA2H, FOXN3, P4HA1, SMARCA2, RPS27, DOCK2, HS3ST4, C1QC, DPP10, HEPACAM, CNP, RNASE1, NAV1, ABCA8, SRGAP2B, PLEKHB1, DOCK3, GPR37, ANKIB1, CDC14B, RFTN2, TBXAS1, ARMC9, KDM2A, ANKS1A, ZNF704, PCDH17, MYO1D, RGS16, CALM2, SLC48A1, DOCK9, IL13RA1, SHROOM4, ARHGAP24, RAP1GDS1, CAMTA1, FOLH1, FAR1, CNDP1, CELF1, CELF2, RETREG1, ARHGAP15, IL6ST, HSPA2, SYNJ2, LRCH1, SOX6, NCOA3, KCNIP4, LITAF, HAVCR2, SIRT2, RPL28, SLC24A2, SGK3, MEMO1, HSP90AB1, KLK6, RTTN, FYB1, FRYL, LHPP, SCAMP2, COBL, LIFR, AGTPBP1, JAKMIP2, RPL11, POU2F2, KLHL20, FTL, TMEM165, MEGF10, PALD1, RPS6KA3, ENTPD1, RPS3A, PRKACB, LDLRAD4, RASAL2, NAV3, ZFAND3, PRAM1, RBM6, KCTD12, HLA-DRB1, USP15, LDB3, APOE, WDPCP, GNAQ, CD83, ANAPC5, RUNX1, RAB31, HIPK2, RASGEF1C, RASSF8, CAMK2N1, ABCC4, CSF3R, TBC1D22A, ZHX2, FGFR2, PBX1, KIDINS220, EPN2, ERBB3, SOX10, ARID3A, MEIS2, LPCAT2, ARHGAP12, SPP1, MAG, RIN3, ACTN4, NECAB1, NRG3, MOBP, SLC9A9, NT5DC1, RPL34, ERBIN, TESK2, RPL26, DSCAM, ETS2, FMNL2, IRAK3, CCP110, PGRMC1, KCNMA1, LAT2, ENDOD1, DSCAML1, SGK1, ATP9A, APLP1, SMURF2, PLPP3, SEMA6A, SNX29, CLASP2, PAN3, DOCK5, RPL37A, PPP2R2B, ASTN2, SYT11, NKAIN2, H2AC6, FGD4, RAPGEF1, ARL5A, SSH1, MARCKS, IL17RA, KLHL4, FGF1, GPM6B, RPS14, MBOAT2, RPL13A, FOXP2, CSF1R, HIP1, MAP1B, CTNNA2, CTSS, SYK, SKAP2, CHD9, MVB12B, SLC11A1, LRRK1, ADCY2, CCDC88A, SPATA2L, AOPEP, CAPZB, OPALIN, RBFOX1, SECISBP2L, TTLL7, SORBS1, OPCML, MAML3, AKAP13, SPTBN1, ARFGEF3, NEGR1, USP6NL, TUBA1A, PITPNC1, GRAMD2B, FAM124A, DNAJC6, CLDN11, EVL, SLC5A11, STRBP, KIAA1958, FLI1, OLIG2, PCDH9, SIK3, LAMP2, ASAH1, CACNA2D1, CPVL, USP47, RPS23, RPS2, LRMDA, ZFHX3, PPP1R9A, SLC12A2, KLHL32, CLU, KLHL24, DDR1, RPL31, TMSB4X, IL1RAPL1, CNTN2, ETV6, INPP5D, APP, FBXO11, RPS6, ADGRL3, ANK2, ARHGEF10, MAP3K5, PDE8A, KIF1B, NRXN1, DOCK1, CYFIP1, SCAF11, PADI2, SASH1, ZFP36L2, BNC2, RPS20, NHSL2, SLCO2B1, MYLK, DIXDC1, LYST, SH3TC1, RHBDF2, CUX1, SELENOW, PACSIN2, RCSD1, RPS4X, SH3GL3, NCAM2, FCHSD2, CSGALNACT1, BACE1, PAPSS1, SLC2A3, ARHGAP22, IPCEF1, PLEKHA5, CSF2RA, PABPC1, TGFBR1, TUBA1B, ARAP2, SP100, ARPC1B, MTUS1, NBEAL1, B3GNT5, NAV2, FAU, SORT1, LPGAT1, SCD, KAZN, PLCB1, SH3KBP1, CLIC4, SYNDIG1, DPYSL5, CMTM5, FBXL7, UBE2E2, S100B, TREM2, RB1, PEX5L, ENPP2, HLA-B, RTN1, LRRC4C, TF, RPL32, EPB41, KCNIP1, RHOBTB3, LPAR1, NPL, B2M, SUSD6, DLC1, RGS1, ARHGEF4, TPT1, SOAT1, FNBP1, PSEN1, NCOA7, ABCA2, RNF220, SAMD12, RHOU, TJP1, PIEZO2, HLA-DRA, ACAP2, EDIL3, HSP90AA1, RASGRF2, APBB2, MACF1, UGT8, FAM13C, PLXDC2, PLP1, MAGI1, SLC30A9, NDRG2, RPS17, IFNGR1, FTH1, FMNL3, PSAP, SEMA5A, EVI2A, DNM3, CNTNAP2, CD74, LRRC8C, CADM1, GNAO1, FAM107B, MT3, PDE4B, DOCK4, CLDND1, DNAJB2, NRCAM, ERMN, CREB5, UBB, PTPRD, ACTB, SSH2, LSAMP, FRMD4A, AFF1, RPL41, RPL23, MAP4K5, ACSL1, KIF13A, ZBTB20, SH3D19, MEF2A, RYR1, IMMP2L, EPB41L2, TACC1, OTUD7A, CLMN, TTYH1, ZDHHC20, FAM13A, PHLDB1, NUCKS1, TTC17, MARCKSL1, TNS3, SESTD1, REL, RREB1, RUFY3, A2M, UNC5C, BMP2K, LHFPL2, RAC1, CAB39, RPS3, GRID1, COLGALT2, CDKN1C, PLAAT3, HDAC9, PSD3, KIF5C, FDFT1, HLA-E, KCTD8, ZNF148, EFHD1, FUT8, SPOCK3, SLC44A1, PDE1A, PREX1, MPDZ, CDC42BPA

Column: 401_2021_2322_MOESM3_ESM.xlsx-Tab_6-Tab_6_Primary_endothelia_cell_marker_genes
Caption: Supplementary file3 (XLSX 1109 KB)
Genes (1288): MAX, RICTOR, SASH1, LEPR, PAPSS2, MT-CYB, CAV1, AHI1, ARL15, LHFPL6, RNF220, RPS23, SLC25A13, ZBTB20, EMILIN1, ATXN2, DMXL1, PRKAR1A, OPCML, IGFBP2, SOX10, TPPP, RAP1GDS1, NR1D2, BRD4, KLF12, APOD, IL1RAPL1, ZKSCAN1, ARPC2, RAB30, CD47, MEIS2, DNM1L, NLGN4Y, DOCK3, UBC, TSC22D3, SPATA13, TRAPPC9, BST2, OLFML2A, KMT2A, RPS6KA5, EIF4B, MBNL1, CRYAB, GPRC5B, DNM3, SLC44A1, BACH2, PHYHIPL, BTBD9, IGF2, XYLT1, TACC1, IGFBP5, ROBO4, LAMB2, ASPA, ADK, CAP1, JAM3, SLC16A1, ACSL3, RAP1A, PRKG1, SEMA4D, MAP1B, NCOA7, TCF12, NKAIN2, MAN1A2, GATA2, TULP4, FGFR2, TRIP12, CSNK2A1, ERBB4, MSN, LDLRAD4, TAGLN, FBLN2, KCNH8, SCD5, ARHGDIB, MRTFA, RPL17, RNF144A, TRIM33, RPL38, RPL37, RPL26, CCND3, GIMAP6, VPS35L, LAPTM4A, OTUD7A, ATP5F1B, RNF19B, RBM17, FAM171A1, APCDD1, RPS27A, ZNF366, MAP7, APOLD1, WDR70, PTBP2, CNDP1, CTNND2, FTL, PAFAH1B1, PALM2AKAP2, OLIG1, MFSD2A, MCL1, PDE8B, SLC7A11, PXN, ADAMTS4, ABCA2, CAPZB, MLF2, PPP2R2B, NFASC, MYO1E, CAMSAP2, CDC42EP3, EPS15, MYO10, FNBP1, MTUS1, ARNT2, PLAT, SERINC1, SERINC3, ZC3H13, SRSF1, DNER, RPS3, CACNA2D1, LYRM7, RPS12, FMNL2, RPS17, PREPL, UBE2W, FAM13B, RRAS, AIG1, SLC24A2, TRIO, GLTP, PCDH9, PALMD, CAMK2N1, EIF1, OST4, MON2, SOD1, PARP14, HLF, P2RX7, DAPK1, WIPF1, SP100, RPS8, NCKAP5, LIMCH1, HHIP, SLC27A4, HTRA1, CEBPD, SPP1, INSR, AGAP1, SLC2A3, PRNP, RPL14, CFL1, CLU, PRKCH, KIF5C, SRGAP3, DLG1, KAZN, SIPA1L1, FAM124A, ZEB2, ERGIC1, RPL35A, PPP1R9A, RPL37A, HIC1, RNF130, RPS18, FAM222B, WNK1, LEF1, PTK2, UBL3, ARID4B, STOM, LANCL1, FA2H, TMEM123, LRRTM4, MAN2A1, ZDHHC17, USP34, PLEKHH1, TUBB, CACNB4, RPS2, TNS2, NAV2, DLGAP1, MOB3B, RPL8, WWTR1, SLC7A1, AKAP12, MGAT5, RBMS2, LIX1L, ATP10A, GPC5, SON, TGFBR3, IFI44L, EPHB1, PCSK6, KMT2C, FOLH1, GSK3B, PREX1, GSN, LAMC1, PSEN1, ABCB1, KLF2, GPCPD1, TRIOBP, PARP9, NFKBIA, YWHAB, PGAM1, TOM1L2, C22orf39, NECTIN2, DUSP6, FRYL, PLTP, PRCP, SSR1, CPE, LMTK1, PDE4DIP, RHOA, RPS6, SERPINI1, SELENOP, EIF4G3, RPL3, SCARB2, RASGRF1, BHLHE40, HSP90B1, RPS16, DEPTOR, SGK1, RPL11, PECAM1, GALNT13, NAPEPLD, GPM6B, RGCC, MGST3, SSH2, FAU, CCN1, WDFY2, POFUT4, BPTF, FAF1, NT5DC1, GARRE1, MBOAT2, SMURF1, PPP1R12B, SPOCK3, POLK, TMBIM6, ADARB2, CAMTA1, PIEZO2, YBX3, ATP1A2, KLF6, LPP, KIAA0930, B2M, UNC5C, PEA15, MPC1, SLC39A11, FBXL7, CEP85L, GPX3, TBC1D5, CLMN, STAG2, PLPP3, COPA, GNAI1, GRID1, PURA, P4HB, TM4SF18, ATP2B4, GZF1, PTGDS, CD99, BCAS1, FSCN1, GALNT15, KIAA1328, WDR7, CNOT6L, ANXA2, PER3, CTNNB1, CD34, CLIP2, AZIN1, HIPK3, ARLN, HEG1, CRYZL1, TTYH1, CORO2B, ADGRA2, ENG, NLK, ZNF638, COX7C, LRRC8D, AP1S2, CEP170, CLASP2, MAP3K20, RBMS3, NIPAL3, VCAN, KAT2B, UBA1, SNX6, SLC1A3, CYP1B1, GNA12, KCTD12, MYO9A, ADNP, FRMD4B, DAG1, RPL18, SHTN1, UBE2E2, SRARP, JAM2, TSC22D1, TLE1, ADM, NET1, SORBS1, FXYD5, MXRA7, ATP1B1, DOCK5, LGALS3, PLXNC1, PGRMC1, HLA-A, GGT5, EIF2S3, PDE1A, RPL13, RPS25, STK39, EIF5B, GJA1, SERPINH1, PDXK, PREX2, HYOU1, CKAP4, SOD2, SLC1A1, SFI1, CD46, RPS28, CAPZA2, TBC1D12, PLEKHB1, POGZ, DIP2B, PAM, RPL7, NACA, HLA-C, ARHGAP5, DST, PIK3CA, PLAAT3, ANP32B, EGFL7, RBM3, MACF1, EPN2, AMOTL2, ARFGEF3, PDE4B, NAV1, EVL, MAG, DIP2C, FSTL1, HMGB1, CLTC, EDIL3, NHSL2, ADGRB3, CADM2, RYBP, VAMP2, DLG2, SECISBP2L, KLHL20, FRZB, CGNL1, CERS2, MT-CO1, NBR1, PTP4A2, GNB2, ANK3, S100A10, HDAC9, FAM107B, BGN, SPARC, IGSF11, GTF2I, DIXDC1, BCL2L14, SMARCA2, RPL12, NAIP, MAPRE2, GANAB, KIF6, PPIA, ZDHHC9, NRG3, ITIH5, NUCLEOLIN, HERPUD1, ANO4, CPM, ACTG1, DYM, NF1, TMCC1, ZMYND11, GATM, TMEM144, HNRNPA1, PPFIBP1, RPS3A, RUFY3, TM4SF1, PLCL1, APP, MIF, AKAP13, SORL1, EXOC6B, RPL35, PCDH17, NOVA1, SORT1, DTNA, TOMM7, PLCB1, ERBIN, NAP1L1, MYRIP, ARHGAP29, RAB10, NBEA, CMTM5, KIF13A, PRELP, HHATL, RPL21, CTNNA2, ANK2, CFH, ATP9B, TANC2, DPYSL2, KMT5C, SCARB1, TJP2, RPL39, CLEC14A, GARNL3, ANKS1B, LSAMP, SLC25A6, TMED9, AGTPBP1, MACROD2, TNFRSF1B, TPT1, BTBD3, SLC39A10, LRP1, SYNE2, MT-ND3, INTS10, APLP1, ARF4, ZFP36L2, NR2F2, PRKCA, F3, TIMP1, GNG12, BSG, APPBP2, HLA-E, ETS2, TSC22D4, GNAO1, ARHGEF3, DAAM2, MAP4, PLP1, RYR2, TUBA1A, PODXL, KHSRP, ID1, MFSD11, BACE1, RHBDD2, RIN2, ZDHHC14, AKAP9, CYB5R3, RPS13, RPN2, FOXN2, FAM168A, COG5, DCN, TUT4, RPL19, UBE4B, FRMD5, MSL1, MGLL, CERCAM, PCNX1, STX12, PLXDC2, EHBP1, DIPK1A, CECR2, USP3, DHFR, LPGAT1, PLEKHA5, CLIC4, TTLL7, FEZ1, IQGAP1, OLIG2, TGM2, MFAP4, CCDC88A, SPARCL1, QDPR, RPS19, TMEM165, PUM2, TMEM150C, SYNPO2, BMPR2, TNFSF10, SOX8, ARPC1B, TCF4, SEMA6A, PHACTR3, ELOVL7, AGPAT3, RPN1, RPL23A, ACTB, BTF3, IFITM2, PSMC2, GAB2, SLC5A11, BMP6, CAPNS1, ADGRF5, FTO, HS3ST5, VSIR, AGPAT4, PEBP1, RAB13, ATXN1, MARK3, RPS20, TRA2A, ALCAM, CXCL12, CADM4, CDC42BPA, BICC1, TAX1BP1, RAPGEF5, ATF4, RABGAP1, TNS1, EEF1B2, TMEM87A, MOBP, SGCD, SGK3, RPL30, ITGA2, BIN1, CMPK1, PDIA4, KDELR2, MECOM, MAPKAPK2, APOL1, TMSB4X, DAZAP2, SH3PXD2A, GPR85, STAT3, PRR5L, SSBP2, EIF2AK3, DPYSL5, COBL, KLHL32, RPL13A, CNTN2, PHLPP1, SPTBN1, PLD5, PRRC2C, COL1A2, NUDT22, AHCYL2, GNG11, GPR37, TNRC6A, PRKACB, RPL31, RPL36A, UVRAG, SGPP2, PTMA, ERBB3, GNG7, ACTN4, ROCK2, TRIM2, GRINA, FLT1, CAVIN1, NRP1, HSPA5, KPNA1, SERINC5, ESYT2, ACTN1, OSBPL1A, TESK2, PIP4K2A, SPATS2, USP54, RILPL1, ITGA1, RNF145, CREB5, RHOU, RERE, YWHAZ, NECAB1, RHOC, CLDN5, TAPBP, C10orf90, RFTN2, MVB12B, RPS21, ZNF106, RUNDC3B, H3-3B, KCNMB4, RPS10, ARAP2, MXI1, STMN4, PKP4, ECE1, ISCU, HEY1, VMP1, ZNF536, CACNA1A, ELMO1, ARF1, FRMD4A, USP53, RBFOX1, GNAS, AKAP6, MAP4K5, ACYP2, NSMCE2, FAM107A, DACH1, HECW2, PPM1H, RPL29, PPM1B, CD82, CDKAL1, EBF1, C5orf34, ZMIZ1, NR2F1, ITPR1, SHISA5, TMEFF2, R3HDM1, SPOCK1, A2M, PIK3C2A, OAZ1, REV3L, SGCE, SLC30A9, SGIP1, B4GALT5, CDK2AP1, PPP1R21, TOGARAM1, STMN1, SCAPER, EMC3, TRIM44, RPL41, DSCAM, PRUNE2, NUCKS1, NRXN3, ARHGEF2, ST18, RBPJ, IFITM3, FAM177A1, RPL10, SLCO2B1, ENSA, PTPRS, DUSP1, AP1M1, TTYH2, PBX1, RPL22, TGFBR2, ZRANB2, SDF2L1, PDIA3, CFLAR, ASTN2, SLC38A5, MAOA, SLC12A7, IRS2, TAOK3, MT-ND2, TMEM245, ATRX, ANLN, RPLP1, MBP, TUBA1B, MAMDC2, GLDN, ACVRL1, PLS3, NFIC, SYNJ2, PTPRM, KMT2E, FAM43A, ROBO1, TPM4, ZFP36L1, MAGI2, CD9, RPS9, PTH1R, RPL36, CLEC3B, VCL, VWF, KIF2A, EIF4A2, ST8SIA6, CARNS1, HNRNPH1, MT3, VWA1, PAQR8, ESAM, H3-3A, SELENOF, CNTN1, CNP, ACOT9, LTBP1, GPHN, ELL2, YBX1, SPOCK2, CYRIB, PCBP1, CCN2, ST6GAL1, SLCO3A1, RASGRF2, WWOX, RPL28, TLE4, SEC14L1, PTPRG, CAGE1, TF, EYS, LRRC7, SGMS1, EEF1D, NFIB, C1S, FBXO7, SEC23A, NDRG1, RPLP2, FHIT, MT-CO3, COXFA4L2, TINAGL1, NLGN1, NBEAL1, NPM1, UBE2J1, SCD, KIRREL3, SDCBP, NRCAM, HSPA2, ITM2A, PIAS1, UBE2R2, NRXN1, WSB1, PERP, UGT8, ZNF451, CEP57, VAT1, UBR2, SEMA4B, FLNB, NEO1, ADGRL4, NID1, AK5, MYO1D, RBFOX2, NOTCH4, EXOC4, EOGT, ATP10B, RPL15, LDB2, RNF170, NEDD9, MAGI1, FAR1, SERF2, RELA, PCYOX1, ADAM15, CDH20, VIM, ACSL1, DTNB, RPS29, ZDHHC20, SYT11, MYL12B, IFI6, NAV3, PLEKHA7, SLC2A1, SULF2, LDB3, NHERF2, USP32, RAB11FIP3, ANXA5, SMOC1, RTN3, HYDIN, ZFYVE16, SNX29, PHLDB1, IGFBP7, SLTM, NDRG2, KCNIP4, CALM1, OPALIN, ADGRV1, ERMN, CCNI, CNN3, S100A6, DPP6, NOP58, IQCJ-SCHIP1, ETS1, BCLAF1, ZNF280D, PSME4, KIF5B, TOP1, EWSR1, KANK2, SYNE1, GRIA2, HSPB1, RPL27, GJB1, PFN1, HIP1, ARPP19, DEPP1, CTTNBP2, JUN, RPS6KA3, COLGALT2, CDK18, TPCN1, BTG1, DOCK9, ITGB8, SPPL3, SH3GL3, QKI, TXNIP, CRIM1, LMO2, TYRO3, PDE1C, EVA1B, PMEPA1, KCTD8, CSMD3, MAP4K4, LAMP2, NCAM1, S100B, DPP10, MT2A, RPL32, RPS7, ACER3, PPDPF, HSPA8, SREBF2, HNRNPH3, ABCG2, MPZL1, ANKIB1, PLLP, DNAJC6, JAZF1, FNIP2, MARCKSL1, DSCAML1, BCAP31, CALCOCO2, NACA2, MEGF9, PEX5L, MT-ATP6, LRRC8C, MRTFB, LRRC4C, MDGA2, PSD3, HNRNPK, FLRT2, XAF1, MAPT, KLF9, TMTC2, QTMAN, KLHL24, CLDN11, PLIN3, DNAJC3, ARHGAP21, SRGN, AEBP1, UTY, PTPRK, SLC6A1, MTRF1L, KLHL4, ZIC2, SRP14, PARD3B, KLC1, ARHGEF4, SLC38A10, MEF2A, PITPNC1, CDK19, GPM6A, WDFY3, DOCK4, AMER2, CRIP2, MED13, RPS4X, SRP54, BASP1, JAKMIP2, APBB1, ERP29, PKD2, RPRD2, EML2, COX4I1, TIMP3, ICAM2, DPYD, RPL36AL, OLFML3, MOG, MTSS1, CRBN, ABCA9, PPP3CA, NTM, RPL5, LRP1B, PPP1R14A, TMTC4, NALCN, EIF4G1, ENOX1, TPM1, TAGLN2, STRN, RNF144B, FAM13C, APLP2, GREB1L, RPS15, RACK1, TUBB4A, MYRF, CNTNAP4, ELOB, KIF1B, XPO1, SPG11, CPD, CD59, RPLP0, SERTAD1, SPCS2, SLC7A5, CADM1, GRIA4, MLEC, APBB2, RPS26, SLC30A1, PPP1R16B, RPS15A, CTNNA3, TMT1A, MT-ND5, CDK2AP2, LTAP1, RNF13, GAPDH, ATP8A1, POLR2F, RPS11, ZHX2, TXNRD1, DDX24, ADGRL3, EPHX1, FBLN5, DOCK10, RHOBTB3, BRAF, PTPRD, PADI2, ADIRF, ANKRD17, APC, RPL27A, FUT8, RGS5, AOPEP, FDFT1, HEPACAM, HLA-B, BABAM2, ANKH, RPL34, DDX5, SAMD12, TSPAN5, CKB, NBL1, MAL, PACS2, GRM3, KLK6, RAC1, COBLL1, CRADD, WAC, NEGR1, GAB1, REEP5, TMSB10, NCAM2, CALD1, NAALADL2, CCP110, LRRFIP2, SLAIN1, CALN1, PTN, RCSD1, PPFIA2, SRCIN1, PTEN, RPS27, ENO1, CDK17, TAOK1, CLDND1, GRID2, COLEC12, CD320, FOXN3, AFMID, PTMS, MYL12A, OOEP, ZHX3, NOTCH3, TMEM63A, NTRK2, LY6E, RPS24, GNB5, FN1, DDIT4, OSBPL9, MT-ND4, ACVR1, MINDY2, MYH9, PRRG1, ZMYM4, CAVIN2, ANAPC16, CD74, STAT1, GPER1, MORF4L2, TIE1, WDR1, PYGO2, RPL24, CSTB, ADCY2, IFITM1, SLC25A26, PKN2, GNAI2, RPL23, CBR4, HSP90AB1, LTBP4, REEP3, SIK3, CD63, PLPPR1, RPL10A, PXK, AHNAK, TNKS, SERPING1, RPL7A, CNTNAP2, EPAS1, ADCY3, SRSF3, MT-CO2, ENOSF1, IGFBP4, SPCS1, EVI2A, PDE8A, ITGA6, COL6A1, LIMS2, TMOD3, MCC, EEF1A1, CEMIP, CHN2, MX1, MEGF10, SQSTM1, FAM114A1, DSTN, FARP2, RPS14, KIDINS220, NPAS3, LPAR1, TLN1, ZNF644, ARMC9, CLIC1, ZFHX3, IFI27, SPECC1, HSP90AA1, TRIM9, COL4A5, RPL18A, FBLN1, CDH11, NAMPT, RPS5, ENPP2, PTPRB, VRK2

Column: 401_2021_2322_MOESM3_ESM.xlsx-Tab_7-Tab_7_Subset_oligodendrocyte_marker_genes
Caption: Supplementary file3 (XLSX 1109 KB)
Genes (558): CEP85L, AK9, FNBP4, SEC23A, SYNRG, DYM, UBR1, CACNA2D1, GNAO1, STARD13, ZHX3, DAP3, ANAPC16, MAP4, CCAR1, EVL, CAMTA1, FAF1, PTPRJ, GOLM2, LRBA, TAF15, MVB12B, GALNT13, MED13L, ARFGEF3, CSNK2A1, MEIS2, PTK2, ITCH, MAGI2, UBE4B, AK5, PIBF1, INVS, AP1S3, CRADD, ZNF536, SYNE1, NIPBL, SUMF1, ATXN2, CLIP2, AKT3, FBXL20, PKN2, VRK2, MYO6, KIF1B, LSAMP, GAB2, MYO1E, SYNDIG1, FRMD5, CLMN, KMT5C, MINDY2, VTI1A, TNRC6A, PDE4B, RGL1, ZNF644, DOCK10, PLD1, SIPA1L1, SLC22A23, NPAS3, CACNB4, ELL2, CREB5, SREBF2, PICALM, PBX1, PDE1C, NAIP, PPP2R3A, QKI, EIF4G3, FOXP1, ATP9B, ADGRB3, RBM26, DLG2, PLEKHA5, PHLPP1, COBL, ARAP2, THADA, MAP4K3, PRUNE2, BACH2, ARB2A, PALM2AKAP2, TOGARAM1, SCAF11, RECK, ZNF397, LIMCH1, PKP4, MBNL1, FRMD4B, ACYP2, TBC1D12, DIS3L2, PDE8A, EPN2, VPS35L, ATP11B, BICD1, GARNL3, IL1RAPL1, BABAM2, WWOX, MAP7, OTUD7A, SLC60A2, JAKMIP2, USP47, CHD9, DSCAML1, CCP110, FAM168A, MYO9A, DIP2C, ADNP, DDX10, GIGYF2, ENOSF1, CDK6, GNB5, MON2, ATP11A, ZNF704, TP53, NFATC3, SH3PXD2A, SAMD4B, GREB1L, PPP1R16B, POLR2F, FHIT, NCAM2, SPIDR, FAM222A, PBRM1, SNX29, KIRREL3, COG5, TMEFF2, DENND4A, GPHN, MTMR7, ZNF638, ADD1, RNF220, NAPEPLD, PTBP2, TRA2A, ARHGEF10, PIEZO2, AKAP6, TMEM165, ANK2, SLC39A11, SLC24A2, FAM120B, ADGRL3, APBB2, ASTN2, NLK, SECISBP2L, ZMYM2, FOXN3, ST18, HIP1, BCAS3, SLTM, GPSM2, ZNF609, CBR4, DLG1, BPTF, ASH1L, NAV2, RICTOR, GSTK1, PRKN, NCOA7, KIF2A, LRCH3, ATM, CDK13, PRKCE, ARID4B, ANKRD28, GAB1, PPM1H, CNTNAP2, PIAS1, KDM6A, SPTBN1, HBS1L, EP300, STAT5B, SSH2, CCDC91, ZRANB3, CNNM2, SGK3, USP34, PDZD2, EIF3B, PPP1R12B, KMT2C, FBXL7, C10orf90, WDR70, LONP2, NSMCE2, FCHSD2, TACC1, RABEP1, TTLL7, KDM4C, CUEDC1, ERBB4, HDAC9, SHTN1, EVI5L, ATG4C, AUTS2, LCOR, DMXL1, CDKAL1, SLC22A15, TNRC6B, PPP6R3, TNIK, SBF2, KDM2A, EVI5, TULP4, FNBP1, RAP1GDS1, TUT4, ADAMTS18, CEP83, SLCO3A1, DOCK5, SPOCK3, LARGE1, NCOA1, GRID2, ST6GALNAC3, MACROD2, PEX5L, NSD1, CDK19, NAV1, IMMP2L, ZNF451, GATAD1, GRID1, SGK1, NTM, DTNB, SH3D19, INSR, CDC42BPA, DYSF, ATG7, SETD2, PTPRD, ZEB2, SEC31A, LRRC4C, PHACTR3, R3HDM1, SIPA1L3, NFIC, NCOR1, DPYD, EVA1C, TRAPPC9, FRYL, DNAJC1, CADM2, SRCIN1, GNAQ, NCOA2, KLHL32, LRRC1, TANGO6, PIK3R1, PRR5L, GAREM1, TTC17, UVRAG, AGTPBP1, TCF4, RALGAPA1, ITSN2, SIK2, ANKIB1, UNC5C, SPATS2, MBD5, PPFIA2, PKD2, OSBP2, DAPK2, CAMKMT, LPGAT1, MT-CO2, LMTK1, PHACTR1, TBC1D5, SPECC1, HERC4, ELF2, KAZN, SLC4A8, DEPTOR, FOXO3, ARIH1, PIK3C2B, HERC1, RBBP5, PPP1R13L, EYS, UBR7, SGMS1, TCF12, ROBO1, KIAA1328, HDAC8, CDC14B, AHI1, PPP2R2B, TMEM63A, TRIM33, C9orf85, TIAM1, EXOC6B, SUPT3H, KANSL1, NUBPL, NCKAP5, EML2, PLXDC2, RAB11FIP3, PDE1A, ZBTB16, IQCJ-SCHIP1, ADK, STAG1, SRGAP1, NPEPPS, TTC3, REV3L, ACACA, FYN, CDH20, CERCAM, DOCK4, SMURF1, LRRC7, CD82, QTMAN, MARK3, DMD, ANO4, KMT2E, WDFY2, TAOK3, SETD5, NLGN1, PHIP, TSPAN5, FRMD4A, KIAA1755, CCSER2, MAP4K4, TRIM2, NFIA, FMNL2, DAAM2, KIF6, NFAT5, TOM1L2, LPP, HECW2, BCAS1, DOCK1, PSME4, TBC1D32, MYO5A, DENND1A, ARID2, SAMD12, BCL2L2-PABPN1, WDFY3, ATXN1, PHACTR4, USP32, TTC7A, CCDC88A, KAT2B, CPEB3, CARF, TBL1X, UBE2E2, CAMK1D, DLC1, FAM13B, SLC25A26, VPS13D, PHF20, AGAP1, CUX1, PTPN13, SIK3, COLGALT2, STOX2, ENAH, BTBD9, OTUD7B, AGBL4, SDCCAG8, NAALADL2, BRAF, ZNF230, GPBP1, ITGA2, DPP6, CTNNA3, PCDH9, MLLT10, SHROOM4, ERBIN, RFTN2, ELMO1, MYO1D, FTO, CNKSR3, PARD3B, TUBD1, ZNF280D, DOCK3, PTPRK, PAN3, HIPK2, EPC1, BAZ2B, BTBD7, YPEL2, VPS13B, AGO3, KAT6A, TJP1, STRN, ANKRD44, FOXO1, CPQ, POGZ, MAPT, KLHL4, GPI, GPBP1L1, SH3GL3, RPRD2, CDK18, DOCK9, SCAPER, ANKS1B, BTBD3, KANK1, C2CD3, LRRFIP2, ZZEF1, CLIP4, TMCC1, N4BP2L2, ITFG1, FBXO11, MAGI1, FAM222B, NRXN3, ACTN4, KIF13B, ENOX1, CHN2, PHF21A, CECR2, CHD1L, DNM3, PCCA, KDM2B, ZHX2, ATE1, CDC42SE2, FUT8, SPG11, GPATCH8, PRPF8, BICRAL, ZBTB20, ACAP2, WSB1, PPP1R21, KIAA1958, RYR2, ZKSCAN1, ANK3, KCNH8, KIF13A, NF1, NALCN, RILPL1, ZFAND3, TACC2, WDPCP, CTNND2, FBXL17, ATL1, DIP2B, RABGAP1L, CRYZL1, TESK2, ZCCHC7, MAP2K5, PPP2R3C, NKAIN2, SLF2, PLD5, L3MBTL4, TECPR2, NT5DC1, PGAP1, PPP1R9A, PLCL1, FNIP2, PCM1, NFASC, STX8, RERE, RAD51B, SRPK2, STARD9, ARID1B, TMTC2, FAM53C, MYO9B, UTY, TAOK1, DPH6, AOPEP, NAV3

Column: 401_2021_2322_MOESM3_ESM.xlsx-Tab_7-Unnamed_6
Caption: Supplementary file3 (XLSX 1109 KB)
Genes (597): RYBP, YIPF4, SQLE, PIGT, RPL23, CLIC4, NAP1L1, USP22, SLAIN1, OLIG2, EVI2A, HSPA1A, EIF4A2, MXI1, TTYH1, VWA1, NLGN1, IL1RAPL1, ITGB8, LIMCH1, FAXDC2, FBXO7, LDLRAD4, SLC44A1, RAB40B, CNTN2, ZRANB2, KPNB1, ABHD17A, PAIP2, IRS2, NCAM2, DDR1, PTGDS, DPYSL2, STRN, ABCD3, SPOCK1, PSME4, CLDN11, SERINC5, BIN1, HSPA2, LGI3, PCBP1, ABCA8, GRM3, MYO10, NFASC, KLHL4, PTP4A2, KIRREL3, PREX1, ERBB4, SERINC3, CLCN3, H3-3B, RPS24, ELOVL1, RPS3, GPRC5B, NR3C1, FTL, ARL6IP1, WNK1, C12orf76, ADAMTS4, RTN4, CMTM5, ANK3, TPPP3, PSAT1, ARHGEF2, MYRF, TF, TMEM125, PJA2, RPS23, CREB5, SH3GL3, KIAA0930, GJC2, C1orf198, UBC, HNRNPK, PPFIA2, UBL3, REEP3, DAZAP2, MT-ND2, BCL2L14, PGRMC1, CKB, MID1IP1, TTYH2, NENF, EMC10, MTDH, PMP22, HNRNPDL, ARHGAP5, ACSL3, ATP1A1, UBQLN1, LIPE, RPL4, RPLP2, SIK3, KAT2B, APLP1, CSRP1, TPPP, MRFAP1, HTRA1, AP2B1, ELOVL5, TRIM2, THBS2, TULP4, ACTB, RPS8, TUBA1B, SLC31A2, KTN1, LGALS3BP, PPP1R14A, ABHD17B, HNRNPU, CAPNS1, ZFYVE16, ACER3, MTMR10, RPL13, RPL41, SRSF5, ENPP4, ZBTB7A, RPL19, ZDHHC17, RPS11, NDFIP1, EFHD1, CALM2, KCNH8, IST1, RIF1, OPALIN, PTPRD, CDH19, ATP1B1, MTUS1, MDGA2, RAC1, PTPN13, PLPPR1, SON, PRRG1, SKP1, RPL28, CCNI, RPS16, TUBB4A, GNA12, CFL2, FSCN1, YWHAZ, MAN2A2, PARP1, AHCYL1, SLC6A1, CLTC, ZBTB44, RPS19, HIPK2, GNAI1, PDIA3, CNP, PHIP, ENDOD1, RPL37A, ARFGEF3, TMEM87A, LLGL1, TMED10, RPL5, ARL6IP5, PTMA, AUTS2, UNC5B, CDKN1C, SIRT2, MT-ATP6, MAT2A, SECISBP2L, DNAJB2, MBNL1, TSC22D4, COPA, HSP90AB1, AMOTL2, PRKAR1A, TTLL7, FADS1, TAX1BP1, MEGF9, SLC1A3, SYNGR2, SLC38A2, WASF2, RPL7A, ADIPOR2, DYNC1I2, GRAMD2B, CALR, GLTP, HSPA5, SELENOT, CLSTN1, DDX17, ENAH, KANK1, TCF4, PALM2AKAP2, HP1BP3, UGT8, RPL10, TMEM98, PAFAH1B2, PEBP1, LIFR, RPL34, MORF4L1, LMTK1, EDIL3, DYNLL1, HSP90AA1, IPO13, TXNIP, ABCA2, ZNF280D, RPL21, VPS13C, CTNNA1, EID1, CXXC5, TMTC4, MBP, NFIC, CALM1, UBB, RAB3GAP2, RGCC, B3GAT1, SREBF1, PNISR, ADD3, PADI2, SHISA4, TMCC3, PPP2R2A, RNASE1, YWHAB, RPSA, ADARB2, NPC1, NDRG1, SESTD1, PTN, MBNL2, ATP6V0E2, QKI, CLDND1, ARHGAP1, RPL18, NIPAL3, OLIG1, SELENOP, PCDH17, RPS3A, KAT6A, RPS6, ATP6AP1, GOLGA7, BACE1, SFPQ, CACNA2D1, HMGB1, RAP1GDS1, NCAM1, KLHL20, ZDHHC9, ARMC9, RPS28, GLDN, ATP8A1, WDFY2, HHATL, MFSD6, ITPK1, KMT2A, H3-3A, HSD17B4, STMN4, SYT11, MOG, SOX8, COL4A5, CNDP1, ATP2A2, RTN3, LPAR1, ATRX, BACH2, SERINC1, LANCL1, CLU, BOK, KLHL32, DDX5, ZCCHC24, PLP1, SPTLC2, TGOLN2, ZNF644, SHTN1, ASTN2, SEC62, FRMD4A, WAC, ZNF536, TBCB, ERMN, ATP5ME, CFL1, KAZN, FTH1, TSPAN15, ANO4, TMBIM6, ANKS1B, RHOU, LRRC8D, CDC50A, SNX6, ATP9A, MAP7D1, HBS1L, ARAP2, PCDH9, MT-ND3, PLEKHB1, FAM177A1, CTSD, RNF13, LITAF, RPLP1, ATG4C, CRYAB, CD82, KLK6, PLAAT3, FAU, NDRG2, MAPT, GAPDH, GNAI2, FA2H, PRKACB, ACTG1, APOD, CERCAM, SCD, SPTBN1, PUM1, RPS27, HHIP, ZEB2, PHLDB1, TMEM245, TMEM106B, BLTP1, ACSL1, SCARB2, SERF2, FAIM2, HSP90B1, SEMA3B, RPL13A, ARHGEF10, ERBB3, SOX10, LHPP, SPARC, CPQ, PBX1, YWHAQ, RETREG1, TMED7, CBR1, EXOC6B, RHOA, LMBRD1, MT-ND1, AK5, TUBA1A, GABARAP, RHOG, PLLP, CTNND2, ABHD6, RHOBTB3, PRR18, CADM2, FGF1, CD47, SARAF, ATXN10, MPC1, NUCKS1, ADD1, EPN2, ZNF292, RDX, MT-CO2, HSD17B12, FEZ1, RAP1A, RPL23A, CNDP2, CLMN, CADM1, REEP5, SLC12A2, YWHAE, PHYHIPL, ANLN, CADM4, COBL, PHACTR3, FNIP2, NIPBL, APP, NFIA, CYP27A1, RPS25, SPCS2, DYNC1H1, CERS2, UVRAG, SRSF11, COMT, PRNP, EPC1, APBB1, PIK3R1, PLPP3, CCP110, LAMP2, RPS9, NBR1, B2M, RPL38, HNRNPA2B1, SPOCK3, PSAP, EEF1A1, GSN, RPLP0, PTK2, CLASP2, RUFY3, SLC22A17, NKX6-2, MT-CO3, CIRBP, BBX, ATP6V0B, KIAA1958, ACTN4, RNF130, GNAO1, GJB1, LAMP1, NAV3, STARD13, RPS15, FAM124A, OMG, SELENOW, SCD5, RPL15, PLXDC2, KDSR, ZHX2, MT-ND4, JAM3, RPS27A, SLC30A9, MIGA1, BCAS1, ERBIN, PIK3C2A, OCIAD1, MARCKSL1, PICALM, GLUL, FYN, LSAMP, PREPL, MAP6D1, ENPP2, RPS2, RPL35, RPL27A, SLC24A2, CARNS1, LUC7L3, RPL11, IGSF8, ELL2, UFL1, ALCAM, MAG, GATM, RPL24, RALGDS, PRDX1, AMER2, GDI1, CANX, DIPK1A, SEMA6A, GALNT13, TPT1, L3MBTL4, HEPACAM, LRRC8B, RPS12, VAMP2, PPIA, NEO1, PDE1C, RPL3, DYNC1LI2, PLEKHA1, CSDE1, QDPR, GDE1, PIP4K2A, HS3ST5, CPM, TMEM123, EIF1, PAQR8, PRMT2, GNAS, KCNJ10, PLPP2, WSB1, NOVA1, CD9, LTAP1, BNIP3L, CD81, RAB7A, GPR37, GPM6B, SLCO1A2, MPRIP, TIMP2, RPS14, ARL8A, LRRC7, RAB2A, RHOB, NECAB1, DYSF, TMEFF2, PDE8A, JUND, CCDC88A, MAL, NFIB, FOXN2, RPL37, STAG2, FCHSD2, ROBO1, RSF1, LARP6, DNER, RPL26, FAM107B, BTBD3, SUN2, SLC48A1, SORT1

Column: 401_2021_2322_MOESM3_ESM.xlsx-Tab_7-Unnamed_12
Caption: Supplementary file3 (XLSX 1109 KB)
Genes (540): CCDC142, KIAA1755, AKAP9, MED27, EYS, DLG1, FBXO11, GLG1, MYO1E, SLC25A13, CHKA, SHROOM4, ANKRD13C, ENOX1, GNG7, PCDH11X, SLC39A11, TIAM2, CNKSR3, NAALADL2, NLK, MAPK8IP3, TOM1L2, FAM13B, DIP2A, RASGRF1, PPP6R2, TRPV3, ACSS2, ZFAND3, PRPF8, SGK1, ITGAL, MRTFA, ELMO1, CDK13, AK3, ZCCHC7, GPHN, EXD3, ZNF532, NAIP, TECPR2, AUTS2, SNX1, RNF115, ARIH1, TUBD1, RANBP17, CEP85L, UTY, DIXDC1, LRRC4C, YIF1B, PCSK6, CNTNAP2, PHLPP1, OTUD7A, CBFB, SH3D19, CLIP2, SREBF2, KIF6, ELOC, RAD51B, MYO9B, SP140L, SSBP2, TTLL5, PPP2R2B, ZRANB3, RPS6KA2, PPP1R13L, CACNB2, CCDC30, NFATC3, CAMK1D, ASCC1, UBR2, TMC7, ARID1A, STAU2, EPHB1, SRPK2, SGK3, MAP4, DGLUCY, TANGO6, GOLGA4, UBR7, DENND5A, NT5C2, AGPAT4, PACS2, MED13L, NRXN3, STARD9, CERS4, S100PBP, RABEP1, PIBF1, TBC1D32, DPP10, MINDY2, ARID4B, UBE2K, CEP83, KDM2A, MAGI1, HYDIN, ATXN7L1, PHACTR1, GNB5, RAB11FIP4, HECW2, CDC42BPA, GPI, ZSWIM5, ZNF638, NDE1, CECR2, SGIP1, EHMT1, PTPRS, VMP1, UBR1, PHACTR4, ZNF652, SOS2, KMT2E, HERC1, FUT8, LARGE1, RUFY2, ENTREP3, GARNL3, CTNNA3, ATP11A, SPG11, ABCB9, AHI1, RALGPS1, ARID2, PLA2G4C, ADAMTS18, AAK1, PPARA, STAT5B, EVI5, UBXN2A, ATXN1, EP300, TAF15, BAZ2B, RBBP5, R3HDM2, PPP1R16B, RIN2, FAM228B, MARK4, KANSL1, CRYZL1, HES2, FAM222B, ANXA4, ETFA, SCAPER, ATXN2, STPG2, DAP3, SLC35E3, TTLL11, THADA, DNM2, HOOK3, ROBO1, RUNX1, ACYP2, AKT3, DPYSL5, TRIM2, NEMF, C8orf34, BIRC6, PSME4, TMTC2, PDZD2, RORA, ZKSCAN1, PA2G4, ACACA, GOLM2, ADGRB3, SMYD3, FARP2, ZNF609, PLEKHA5, KMT5C, KIAA0232, LPP, ZBTB16, ALDH7A1, TIAM1, DENND5B, FOXO1, USP34, AOPEP, FBXL2, APBB2, EPHB2, TCF12, SLC5A11, NAPEPLD, ATM, LRCH3, ERC1, FBXO42, CERT1, AGO3, MACROD2, TBC1D5, TMEM143, SANBR, PRKCA, TESK2, TOGARAM1, CPEB3, NCOR1, BDP1, GPATCH8, SMURF1, GATAD2B, RYR2, TACC2, PHF20, BCL2L2-PABPN1, CACNA1A, VPS35L, PTPRJ, RPRD2, BPTF, SBF2, SIK2, EFCAB11, RASGRF2, NCOA6, RERE, CALN1, NSD1, GBF1, SASH1, PLD3, GTF2IRD1, CUX1, PRKN, TBC1D12, SMARCC1, MARK3, PIK3CB, TAOK1, FAM222A, USP32, FAM168A, PHC3, OGDH, NUBPL, HERC4, CACNB4, NSD3, FERMT2, TFCP2, MAP3K2, CLASRP, ARHGEF10, MICU1, SLC25A26, CPEB1, CLIP1, JAZF1, BRMS1L, GIGYF2, PPP6R3, ANKRD44, OSBP2, FRMD4B, BICD1, VPS53, SDCCAG8, TUT4, FBLIM1, EXOC7, FOXN3, BMPR2, RBM6, CRTC3, GNB1, PAFAH1B1, WWOX, EIF2B3, FNBP4, PBRM1, MLLT10, TP53, KIF13A, PPP2R3C, STAT2, SLC20A2, DTNB, LSM14A, POLR2F, EXOC6B, PTPRA, PAAF1, ZMYM5, EVA1C, UBE2D2, ASH1L, ITFG1, OTUD7B, SUMF1, TANC2, CARF, SEC23A, RABGAP1L, AGAP1, SPIRE1, PALS1, COMMD1, STAT3, BABAM2, NF1, MZT2A, SPIDR, PATJ, PPM1B, EML2, OSBPL9, ZNF146, STK3, SLTM, PER3, EPN2, BRCA1, VPS13D, SRGAP3, PDE4D, GON4L, DPH6, PLEKHG1, STX8, ABHD12, EXOC4, UBE2E2, CRADD, PSEN1, GATAD1, SMG6, PAN3, ATE1, CFAP74, KIAA1328, PPP2R5E, PIK3C2B, PLPP1, MED13, AK9, SIPA1L3, CCAR1, SLC4A8, GPBP1L1, DNAJC7, WDR59, CACNA2D1, FRMD5, RAB6A, ENOSF1, DOCK5, HIVEP3, SETD2, DOCK3, AFF4, PKD2, NAV2, ESYT2, AHCYL2, TMEM135, AGFG1, FKBP5, IFT22, TMEM192, CDC27, MAGI2, GREB1L, FAM53C, FBXL20, KDM6A, YEATS2, EVL, PXK, ELF2, ZNF791, SSH2, AFMID, NFAT5, ZMYND8, TFDP2, NUP107, FMNL2, AP1S3, CAMKMT, KANK1, BRWD1, UBE2H, CNNM2, STAG1, ITCH, UBE3C, UBE4B, RALGAPA1, BTBD9, SLC27A1, DEPTOR, PRKAR2A, FAF1, NSMCE2, KMT2C, KIF13B, ATF7, RNF220, ZNF230, DLC1, CUEDC1, SNX29, ATG7, KMT5B, RAB11FIP3, DMD, POGZ, ELMOD3, LDB3, WDR70, TAOK3, PLCL1, BICRAL, RNF170, ZNF454, FOXP1, SPATS2, LPGAT1, SYNE1, SPAG9, DIP2B, CDK19, DHRSX, CORO2B, CBFA2T2, TMEM165, TMCC1, PDS5A, NLGN4Y, TRAPPC9, SEC14L5, CDK18, CNOT4, GIPC1, SIK3, NCKAP5, ARHGEF3, DENND1A, PTK2, EXT1, SPECC1, GAB2, SRGAP1, PIGU, USP54, SLC35D2, TJP1, TRPC4AP, CDC14B, LRRFIP2, CAMTA1, KATNBL1, MYO1D, AGBL4, ADK, DENND4A, TSLIG1, EIF3B, ZZEF1, DPYD, DDX10, MTA3, TNRC6B, ZHX3, KIF1B, LRBA, DSCAML1, HSCB, KDM2B, BCAS3, BRAF, FGD4, NPEPPS, FARS2, PDE4DIP, ACAP2, ATP9B, UBE2R2, TMEM184B, SEC31A, ASAP1, ZNF397, RILPL1, NLRP12, APPBP2, ABL1, NCOA2, FAM193A, DYM, WDR20, INSR, GSTK1, EIF4G3, FNBP1, ATP11B, PPP1R21, MYO9A, HIP1, RBFOX1, FRMD4A, PCCA, MFSD11, ZDHHC14, TLK2, DIAPH2, VTI1A, TBL1X, GTF2I, TTC28
